Paper: PMC7046218
Source: Rummagene, which extracts columns of genes from supplementary tables. Genes are given as human symbols even where the study used another organism, and not in the table's order.

Column: pone.0226157.s004.xls-eQTL_tsv-gene
Caption: genes from 876 SNPs in LD with the 356 SNPs from the PRFR modeling (**S4 Data**)  Significant expression quantitative trait loci (eQTL) associated with the 356 SNPs prioritized by pre-conditioned random forest regression modeling.(XLS)  Click here for additional data file
Genes (137): ACBD7 AKAP8L ALDH18A1 ANGEL1 ANXA1 APLNR BARD1 BMERB1 BPI BST1 BTBD7 C4orf36 C6orf58 CAV3 CBS CCDC148 CD200R1 CDKN1A CFH CLEC3B CLYBL CNOT12 CPNE5 DNAJB6 DNTTIP1 DOCK2 DTX4 EBAG9 EPHA4 ERO1B FAM204A FAM81A FAR1 FCRLB FGD3 FGFRL1 GALC GDAP1 GGH GJA1 GLMP GLP1R GPR137B GTPBP8 HACL2 HDDC2 HHEX HJURP HOOK1 HOXB2 IBTK ICA1 IKBKE IL1R2 IL20RB IPO8 JAML KCTD12 KIAA0408 KIAA1143 LARGE1 LIG3 LRRC55 MAP3K1 MARCO MED28 MIA2 MON1B MORC3 MRAP2 MRPL27 MTLN NBAS NDUFB1 NELL2 NT5DC1 NUTM2A NXN PANX2 PARK7 PARP11 PCCB PDE11A PDK1 PDZD8 PELI1 PEX5L PIM3 PKNOX1 PLAC8 PLCG2 PLEKHA6 PLK2 PPIP5K2 PPT1 PRICKLE4 PRTFDC1 PTGER2 RAB11FIP2 RAB31 RAB6B RALGAPA2 RDH5 RESF1 RIMS1 RNF144A RPS6KA5 RTP4 SAYSD1 SDHAF4 SELENOF SESN3 SIGLEC7 SLC10A6 SLC1A6 SNTG1 SPCS3 STC2 STXBP4 SYCE1L THNSL1 TK2 TMEM51 TNFSF11 TPD52L1 TTC32 TWSG1 UBL3 UCN3 VPS13A WDR35 XYLT2 ZDHHC3 ZKSCAN7 ZNF197 ZNF223 ZNF718

Column: pone.0226157.s002.xls-supdata1_tsv-gene_within_50k
Caption: p-value cutoff of 0.001, 712 SNPs were left as predictors for the modeling steps (**S2 Data**)  Information on the 712 single nucleotide polymorphisms (SNPs) that were used for modeling.(XLS)  Click here for additional data file
Genes (222): ADAMTS18 ADGRV1 AGPAT4 AKAP19 ALDH18A1 ALDH1A1 ARHGAP15 ASIC2 ATG14 B3GALNT1 BACH2 BARD1 BCL6 BMERB1 BMP5 BTBD7 C4orf36 C9orf72 CAMK1G CAPRIN2 CCDC148 CCDC172 CCND3 CCT6B CD200R1L CDH13 CDK20 CELF2 CEP162 CERS6 CHL1 CLYBL CNDP1 CNTN4 CNTNAP4 CNTNAP5 CPAP CPNE5 CPSF2 CSMD1 CTNNA3 CYLD CYP2J2 DAB1 DBH DEFB125 DHRS2 DMAC1 DNAJB6 DOCK2 DOCK4 DOP1B DTX4 DUSP5 ELMO1 EME1 EN1 ENDOD1 EPHA4 ERBB4 EVC FAM180A FAM81A FBXO34 FCRLA FGD3 FLVCR2 FMN2 FMNL2 FNDC3A FNDC3B FRK FRMD4A FSTL4 GABRG2 GAD2 GDAP1 GLIS1 GLP1R GNA14 GPR137B GPR39 GRID2 HACL2 HDAC9 HDDC2 HHEX HOOK1 HOXB9 IFI44 IKBKE IL17A IL17REL IL1R1 IL20RB KAZN KCNK10 KCNMA1 KCNT2 KLHL42 LAMB3 LARGE1 LBP LGALS3 LGALSL LIN28B LRP1B LRRC59 LY86 MACC1 MAGI1 MALL MAML3 MATN3 MBL2 ME3 MSC MTNR1A MUC16 NAALADL2 NBAS NCALD NDRG1 NECTIN3 NELL2 NFIL3 NGEF NREP NRG1 NRG3 ODF1 OLAH PAK5 PALD1 PAM PCDH7 PCSK6 PDE11A PDE2A PDE3B PDGFD PDP2 PDZRN3 PEX5L PKD1L1 PKNOX1 PLCB1 PLCG2 PLEKHA6 POC1B PPT1 PRKCH PRMT8 PRTFDC1 PRUNE2 PTN PTPRM PTPRN2 PTPRO PTPRT RAB31 RAB44 RAB6B RALGAPA2 RBFOX1 RBM24 RELN RIOK1 RNF144A RNF6 RPS6KA5 RUNX1T1 SATB1 SCIN SCN2B SEMA6A SEZ6L SH3BP4 SH3RF1 SI SIAH3 SLC18A2 SLC1A6 SLC25A26 SLC30A8 SMOC1 SNTG1 SPCS3 SPTSSB SST STC2 STXBP4 SUMF1 SV2B SYT2 TACR1 TASOR TBC1D9 TFAP2A TGM4 TMC1 TMEM178A TMPRSS15 TOM1L1 TPD52L1 TPK1 TRPC4 TRPS1 TUSC1 TWSG1 UCN3 UMAD1 UPK1B VAX2 XYLT2 ZBTB16 ZDHHC3 ZIC4 ZNF222 ZNF224 ZNF445 ZNF830
